Paper: PMC4406664 (part 3 of 3)
Source: Rummagene, which extracts columns of genes from supplementary tables. Genes are given as human symbols even where the study used another organism, and not in the table's order.

Column: acel0014-0352-sd3.xlsx-Adult_weight-Molecular_GO_functions_for_genes_whose_expression_variation_associates_with_adult_weight
Genes (274): AADAT, AASS, ABCD1, ABCD3, ABHD5, ACOX1, ACVR2A, ADGRL1, ADK, ADORA2A, ADPRH, ADRA1A, ADRA1B, ADRA1D, AGAP2, AKAP12, AKAP17A, ALAD, ALB, AMBP, ANO3, ASIC4, ATP2A2, ATP5F1A, ATP6V0A4, ATRX, BBOX1, BEST1, BRAF, C1QTNF3, CACNA1D, CACNA2D2, CACNB4, CASK, CCN1, CCS, CD74, CHRM2, CHST3, CLEC3B, CLPX, CNKSR2, CNR1, CNTN2, COL13A1, CRABP1, CRYAB, CSNK1A1, CSNK1G1, CTH, CYB5R4, CYBB, DAB1, DARS2, DES, DLAT, DLD, DLGAP2, DLGAP3, DLX5, DRD1, DRD2, DUSP1, DUSP2, EHD2, ELMO1, EPHA7, ERBB3, ERN1, ETFDH, FABP2, FABP7, FADD, FADS1, FGF12, FN3K, FOS, FOXP1, FOXP2, GAD1, GAD2, GCDH, GCLC, GCLM, GFRA1, GJC1, GMDS, GNAI1, GNAL, GNG12, GPAA1, GPD2, GPR85, GPR88, GRB7, GRIA1, GRIA2, GRIK5, GSR, GSTP1, HAP1, HK1, HNRNPM, HOMER1, HSF1, HSF2, HSPA4L, HSPB1, HTR1B, HTR2C, IDE, IL13RA1, IL1RAPL1, IL27RA, IPMK, ITM2B, ITPKC, JUN, KCNIP2, KCNJ3, KCNJ6, KCNT2, KCTD17, KRAS, KRIT1, LATS2, LGALS1, LHPP, LIN7C, LPL, LRP4, LRRN2, MAFF, MAOB, MBD2, MDH1, MGST1, MID2, MPP3, MSL2, MSR1, MTTP, MYH10, MYH14, MYOM1, MZF1, NDRG1, NECTIN2, NES, NFE2L2, NFKBIA, NLGN1, NOL9, NOS1, NPC1, NPR3, NR3C2, NTRK1, NUP153, OCA2, OPA1, OPN3, PARP1, PBX1, PCBD1, PCGF6, PCSK6, PDE10A, PDE1B, PDE4A, PDE7B, PDSS1, PFKP, PGR, PIN1, PITPNM2, PLEK, PLEKHA8, PPP2CB, PPP3CA, PRKAA2, PRKAR2A, PRKCI, PRMT3, PRODH, PSMD4, PTGER1, PTPRC, PURB, QPRT, RAB10, RAB13, RAD50, RAE1, RAP2B, RGR, RGS1, RRAGC, RSPO2, S100A1, SARDH, SAT1, SDHB, SELL, SENP2, SEPHS1, SERPINA11, SERPINE1, SERPINF2, SERPING1, SGTB, SH3BP2, SHMT1, SKIL, SLC10A1, SLC12A2, SLC16A3, SLC16A5, SLC22A8, SLC25A12, SLC26A11, SLC27A2, SLC2A4, SLC32A1, SLC34A1, SLC38A4, SLC5A1, SLC5A11, SLC6A12, SLC6A6, SLC7A1, SLC7A4, SLC7A9, SLC8A2, SLC9A2, SNX13, SNX27, SOD1, SPAG4, SPHKAP, SPPL3, SRC, SRR, STK38, STRN, STRN4, SUCLA2, SUCLG1, SUPV3L1, SYT10, SYT6, TDG, TFEB, THBS1, TJP2, TLN1, TNFRSF14, TNFRSF1B, TOX3, TP53, TPCN2, TRHR, TRIB2, TRPC4, TRPC5, TRPM7, TRPV3, TXNRD1, UBR1, UBR2, VPS4B, WHRN, WNK3, XPR1

Column: acel0014-0352-sd3.xlsx-Growth_rate-Molecular_GO_functions_for_genes_whose_expression_variation_associates_with_growth_rate
Genes (455): A2M, ABCB11, ABCD1, ABCD3, ABCE1, ABCF2, ABHD5, ACADL, ACADM, ACE2, ACOX1, ADAMTS20, ADAP2, ADK, ADORA2A, ADSS2, AGR2, AGTPBP1, AHR, AK1, AKAP5, ALDH5A1, ANK2, ANKRA2, ANO3, APBA1, APH1B, APP, ARF5, ARFIP2, ARL4A, ARPP19, ATG4B, ATG4C, ATP11B, ATP1B1, ATP5F1A, ATP5PB, ATP6V0B, ATP6V0E2, ATP6V1C1, ATP7A, ATP8B1, AUH, BAD, BCKDHB, BCL10, BCL2L1, BCR, BEST4, BICDL1, BIN1, BMP1, BMPR1A, CACNA2D1, CACNB3, CACNB4, CACNG5, CAD, CAMK4, CAPN1, CAPN3, CASK, CAT, CD2AP, CD34, CD4, CDC42, CDK17, CDK5RAP2, CDKAL1, CDKL1, CDS1, CHD1L, CHL1, CHRNA5, CHST10, CHST12, CHST3, CHUK, CILK1, CKB, CLEC3B, CLPX, COL25A1, COQ2, CPE, CPS1, CPT1A, CRY2, CRYL1, CSNK1A1, CSNK1G3, CTBP1, CTH, CUL2, CUL5, CYB5R4, CYLD, DAB1, DGKA, DGKE, DGKH, DGUOK, DHODH, DLAT, DLD, DLST, DMGDH, DMPK, DNAJC10, DPP10, DPP7, DPYD, DRC4, DTX1, DUSP19, DYRK2, DYSF, ECEL1, EDF1, EGF, EHHADH, ELF1, ELOVL1, ELOVL5, EPHA2, EPHA5, EPHA7, ERBB2, ERN1, ETFDH, EVI5, FABP3, FABP7, FBXO2, FBXW4, FCHO2, FER, FES, FGFR3, FGFRL1, FLNA, FN3K, FOXRED2, FST, FYN, FZD4, GAD2, GALE, GALNT1, GALNT10, GALNT3, GCDH, GFUS, GGT5, GJB2, GLI3, GLO1, GLRA2, GLRB, GNAL, GNS, GPAA1, GPLD1, GRHPR, GRIA3, GRIK2, GRIK4, GSTO2, GUCY1A1, HADH, HADHA, HELB, HK1, HOMER1, HRC, HS2ST1, HSD11B2, HSD17B10, HSD3B7, HSPA4L, HSPA9, HTRA3, IDE, IGSF5, IMPA1, IMPA2, IPMK, ITM2B, ITPK1, JAK2, KAT2B, KAT8, KATNA1, KCNA1, KCNB2, KCNH7, KCNJ3, KCNJ6, KCNK2, KCNN1, KCNT2, KIF16B, KIF3B, KYNU, L2HGDH, LAD1, LAMC2, LATS1, LCLAT1, LIAS, LIN7C, LIPA, LIPC, LIPE, LNX2, LONP2, LRAT, LRRK2, LTF, LTK, MADD, MAP2K2, MAP3K1, MAP3K11, MAP3K6, MAPK12, MAPK14, MAPK8IP2, MAPK9, MARK1, MAS1, MBD1, MBD4, MCM4, MDH1, ME1, MMD, MME, MMP15, MPP3, MTA1, MTMR6, MTTP, MVP, N4BP2, NAA15, NAGK, NAGS, NCEH1, NCS1, NDNF, NELL1, NIN, NME4, NOL9, NOTCH3, NPC1, NPR1, NPR3, NUAK1, OGDH, OPA1, OS9, OTC, P2RX7, P2RY4, PAFAH1B1, PAH, PANK1, PARP1, PCSK2, PDE10A, PDE3B, PDGFRB, PDK1, PDK3, PEMT, PES1, PEX1, PEX13, PEX19, PEX7, PIK3CA, PKN2, PLA2G4A, PLA2G4C, PLA2R1, PLAA, PLCB2, PLCD1, PLCD4, PLCE1, PLEKHA3, PLEKHA8, PNPLA8, PNPT1, POLD2, POLD3, POLN, PREX1, PRKAA2, PRKACB, PRKAR1B, PRKAR2A, PRKCH, PRKDC, PRMT3, PRODH, PSMD4, PSTK, PTK7, PWP2, PYGL, RAB11B, RAB11FIP3, RAB13, RAB14, RAB22A, RAB26, RAB9A, RAD18, RASGRF1, RBBP4, RFK, RHCG, RHOB, ROCK1, ROCK2, RP2, RPS5, RPS6KA2, RPS6KB1, RPS6KB2, RRAGB, RRAGC, RYK, S100A9, SARDH, SAT1, SCN7A, SDC1, SDCBP2, SEC62, SELP, SENP1, SERINC3, SERPINA1, SERPINA5, SGMS1, SH3YL1, SLC10A1, SLC15A2, SLC22A5, SLC22A8, SLC24A3, SLC25A12, SLC25A13, SLC25A15, SLC25A16, SLC25A17, SLC25A21, SLC26A1, SLC26A6, SLC27A2, SLC30A6, SLC32A1, SLC35A3, SLC35B2, SLC38A4, SLC43A1, SLC4A4, SLC5A5, SLC6A12, SLC7A2, SLC7A9, SLCO1A2, SLCO1C1, SLCO2B1, SMC4, SMC5, SNX1, SNX13, SNX16, SNX27, SNX5, SNX8, SNX9, SOCS2, SP4, SPTBN4, SRR, STING1, STK17A, STK17B, STK38, SUCLA2, SUCLG1, SUCLG2, SYK, SYNE1, SYNJ2, SYT6, TAF10, TAMALIN, TAOK1, TAOK3, TBC1D2, TBK1, TERT, THAP5, THBS3, TIMP1, TLK1, TLK2, TNFRSF14, TNFRSF1B, TNFRSF25, TNIP1, TNIP2, TNK2, TOP2A, TP53, TPK1, TPP2, TRIM24, TRPC1, TRPC3, TRPC4, TRPC6, TRPM7, TRPV3, TRPV6, TTPA, TYK2, UBR1, UBR2, UCN, UHMK1, USP13, USP14, USP3, USP33, USP37, USPL1, VCPIP1, VIM, VPS4B, WNK2, WNK3, WNK4, XRCC5, XRCC6, XYLB

Column: acel0014-0352-sd3.xlsx-Time_to_maturity-Molecular_GO_functions_for_genes_whose_expression_variation_associates_with_time_to_maturity
Genes (676): AADAT, ABCA1, ABCB4, ABCD3, ABHD5, ACACA, ACADL, ACADM, ACADVL, ACE2, ACER2, ACOX1, ACOX2, ACP3, ACSL6, ACVR2A, ADAM12, ADAM28, ADAMTS1, ADAMTS13, ADAMTS3, ADAMTS5, ADAMTS8, ADK, ADORA1, ADORA2A, ADPRH, ADRA1A, ADSS2, AGAP2, AGK, AGTPBP1, AHR, AK1, AKAP5, AKR1D1, ALDH18A1, ALDH6A1, ALG2, ALS2, AMBP, ANO3, AOAH, APC, APH1B, APOC2, ARL1, ARL2, ARL6, ARSB, ASIC3, ASIC4, ATF1, ATF3, ATF4, ATG4C, ATG7, ATP1B1, ATP1B2, ATP2A2, ATP2B4, ATP5F1A, ATP7A, BAD, BAG4, BCKDK, BCL10, BCL2L1, BCR, BDH2, BIN1, BMP1, BMP4, BMPR1A, BNIP3L, BOK, C3AR1, C5AR1, CACNA1D, CACNA1F, CACNA1H, CACNA2D1, CACNB3, CACNB4, CACNG5, CALHM1, CAMK2N2, CAPN1, CAPN3, CAPNS1, CASK, CAT, CBX3, CCDC88C, CCL5, CCN1, CD2, CD2AP, CD34, CD3D, CD46, CDC42, CDC42BPA, CDC42BPG, CDK5RAP1, CDKL1, CDKL5, CDS1, CELA1, CFD, CHD1L, CHI3L1, CHMP2A, CHRNA5, CHUK, CIB1, CILK1, CITED2, CKB, CLCA4, CLCN2, CLEC3B, CLOCK, CLPX, CNP, COL25A1, COL5A1, COQ2, CORO1A, CPS1, CRIM1, CRK, CRYL1, CSNK1A1, CSNK1E, CSNK1G3, CTBS, CTNNB1, CTTNBP2, CUL3, CUL5, CXXC4, CYB5R4, CYBA, CYLD, DAB1, DAB2IP, DAPK2, DARS2, DDC, DDX56, DGKA, DGKB, DGKD, DGKE, DGKH, DGKI, DGUOK, DHODH, DIXDC1, DLAT, DLD, DLGAP2, DLGAP3, DLX5, DMGDH, DNM1L, DOK4, DPP10, DPP7, DPYD, DPYSL2, DRD1, DRD3, DUS1L, DUSP1, DUSP19, DUSP2, DYRK2, DYSF, ECEL1, EDF1, EFR3A, EGF, EGR2, EHD2, EIF4A3, ELMO1, ELP1, ENPP2, EOMES, EPHA2, EPHA5, EPHA7, EPHA8, ERBB2, ERBB3, ERCC1, ERCC3, ERCC5, ERN1, ESPL1, ETFDH, ETNK1, ETNK2, EVL, EXT1, FABP3, FADD, FAR1, FBXW4, FCHO2, FER, FGF12, FGF17, FGF18, FKBP4, FLNA, FMNL1, FN3K, FOS, FOXP4, FOXRED2, GABPA, GABRA1, GAD1, GAD2, GALE, GART, GBA2, GCDH, GCHFR, GCLC, GCLM, GEM, GHR, GJB1, GJB2, GJC1, GLRA2, GLRB, GMDS, GMFG, GNAI1, GNAI3, GNAL, GNAO1, GNB5, GNG12, GNL3, GNPNAT1, GPIHBP1, GPLD1, GPN2, GRHPR, GRIA1, GRIK5, GRM7, GSR, GSS, GSTM3, GUCY1A1, GZMA, HAP1, HES6, HEY2, HK1, HMG20B, HMGCR, HNF4A, HOGA1, HSD11B2, HSF2, HSPA4L, HTRA3, IDE, IDH1, IKZF1, IMPA1, IMPA2, IPMK, IRAK2, ITGAV, ITM2B, ITPKC, ITPR1, JAK2, JDP2, JUN, KAT2B, KAT5, KATNA1, KCNA1, KCNH7, KCNH8, KCNIP2, KCNJ3, KCNJ6, KCNJ8, KCNK13, KCNK2, KCNMA1, KCNN1, KCNT2, KLHL17, KLK14, KLK7, KYAT1, KYAT3, KYNU, LAMC2, LAT, LATS1, LATS2, LCAT, LDB2, LETM1, LGALS1, LIN7C, LIPA, LIPE, LNX1, LONP2, LPAR2, LPL, LRP1, LRP4, LRRK2, LTF, LYPLA1, MAD2L2, MADD, MAN1B1, MAN1C1, MAP2K2, MAP2K4, MAP3K1, MAP3K11, MAP3K6, MAP3K7, MAPK1, MAPK10, MAPK12, MAPK4, MAPK8IP2, MAPK9, MAPKAPK5, MAPT, MARK1, MARK2, MAS1, MBD2, MBD4, MBD5, MCM3, MCM4, MCM7, MCU, ME1, MED1, MID2, MINK1, MMD, MME, MMP15, MPP3, MSC, MSL2, MTMR2, MTMR6, MTRR, MTTP, MVP, MYH10, MYO5B, MYPOP, MYSM1, MZF1, N4BP2, NAA10, NAA15, NAA30, NAALAD2, NAGS, NCOA6, NDNF, NECTIN1, NECTIN2, NECTIN3, NELL1, NEU2, NIN, NOL9, NOS1, NPR3, NPTN, NR2C2, NR4A1, NR4A2, NTS, NUCLEOLIN, OAS1, OCA2, OGG1, OPA1, OPRM1, OXA1L, PAK5, PANK1, PAPSS1, PARP1, PASK, PCK2, PCSK2, PCYOX1, PCYT1A, PDCD6IP, PDE10A, PDE1B, PDE3B, PDE4A, PDE4C, PDE4D, PDE6B, PDE7B, PDGFC, PDK1, PDK2, PDK3, PEMT, PEPD, PEX1, PEX5L, PEX7, PFKM, PFKP, PGF, PIK3CA, PIN1, PIP4K2B, PITPNM2, PKN2, PKP3, PLA2G4C, PLA2G7, PLAA, PLAAT3, PLCB2, PLCB4, PLCD1, PLCE1, PLCG2, PLD3, PLD4, PMP2, PNPLA8, POLD2, POLL, PPARA, PPARD, PPIP5K1, PRKAA1, PRKAA2, PRKAB1, PRKAB2, PRKACB, PRKAR2A, PRKCE, PRKCH, PRKDC, PRMT3, PRODH, PSEN1, PSMD2, PSMD4, PSTK, PTK7, PTPRK, PYGL, RAB10, RAB11FIP4, RAB13, RAB14, RAB26, RAB4A, RAB5A, RAC2, RAC3, RAD51C, RALA, RASGRF1, RASSF9, RBP4, RDX, REEP1, RELA, RFK, RGS14, RHCG, RHOB, RIMS1, RPS6KA2, RPS6KB1, RPS6KB2, RRAGC, RSPO3, RTP1, RXRG, RYK, S100A4, S100A8, S100A9, SARDH, SAT2, SBK1, SCAF8, SCN1B, SCO1, SDCBP2, SENP1, SEPHS1, SEPTIN6, SERINC3, SERPINF2, SFR1, SGMS1, SGMS2, SH3BP2, SHANK1, SHANK2, SHISA5, SHMT1, SKI, SKIL, SLC12A1, SLC12A2, SLC12A3, SLC12A5, SLC13A5, SLC15A3, SLC16A5, SLC16A7, SLC17A8, SLC1A1, SLC1A7, SLC22A8, SLC24A1, SLC24A3, SLC25A12, SLC25A13, SLC25A16, SLC25A21, SLC25A22, SLC25A28, SLC25A29, SLC26A1, SLC30A4, SLC30A6, SLC30A7, SLC30A9, SLC32A1, SLC36A1, SLC38A5, SLC38A7, SLC39A13, SLC39A14, SLC4A4, SLC5A5, SLC5A7, SLC6A12, SLC6A6, SLC6A9, SLC7A10, SLC7A8, SLC7A9, SLC9A2, SLC9A5, SLCO1C1, SLCO2B1, SLCO4A1, SMC4, SMC5, SNTA1, SNX16, SNX27, SNX8, SOCS2, SON, SORD, SP100, SP4, SPAG16, SPC24, SPI1, SPPL3, SRCIN1, SRP54, SRR, SRSF1, STIM2, STING1, STK17A, STK38, STRN, SUCLG1, SUDS3, SYK, SYT6, TAF4, TAOK1, TAOK3, TASP1, TDG, TERT, TESK2, TGFB1, THRB, TLK1, TLK2, TLL1, TMEM38A, TNFAIP3, TNIP1, TNIP2, TNK1, TOP2A, TP53, TPCN2, TPD52L1, TPK1, TPP2, TRIB1, TRIM24, TRPC3, TRPC4, TRPC5, TRPC6, TRPM3, TRPM4, TRPM7, TRPM8, TRPV2, TRPV6, TSC1, TTBK2, TTPA, TYK2, TYROBP, TYW5, UBR1, UBR2, UCHL1, UFC1, UFL1, UHMK1, ULK3, USP11, USP13, USP33, USP37, USP47, USP8, VCP, VCPIP1, VEGFA, VIL1, VIM, VPS4B, WEE1, WIPF3, WNK3, XDH, XYLB, ZAP70, ZBTB16, ZDHHC13

Column: acel0014-0352-sd3.xlsx-Maximum_lifespan-Molecular_GO_functions_for_genes_whose_expression_variation_associates_with_maximum_lifespan
Genes (696): A2M, AADAT, AARS1, ABCA2, ABCA3, ABCB11, ABCD1, ABCD3, ABCE1, ABCG2, ABHD5, ABI1, ACACA, ACAD11, ACAD8, ACADL, ACADVL, ACD, ACE2, ACER2, ACOX1, ACP3, ADAM28, ADAM8, ADAMTS1, ADAMTS13, ADAMTS5, ADAMTS8, ADAP2, ADGRE1, ADK, ADORA1, ADORA2A, ADPRH, ADSS2, AFAP1L2, AGAP2, AGK, AK1, AK2, AK9, AKAP12, AKAP6, ALAS2, ALDH18A1, ALPL, ALS2, ANK2, ANO3, ANXA7, ANXA9, AOAH, APBA1, APC, APH1B, APOC2, ARIH1, ARL2, ARL5A, ARSB, ASIC3, ASIC4, ATF4, ATG4C, ATP1B1, ATP2A2, ATP5F1A, ATP7A, ATP8B1, AVPR1A, AVPR2, AXIN2, B3GALT5, B4GALT2, B4GALT6, B4GALT7, BAD, BCKDHB, BCKDK, BCL10, BCR, BEST1, BICDL1, BIN1, BLTP3A, BMP1, BMPR1A, BPNT1, CACNA1D, CACNA2D1, CACNB3, CACNB4, CACNG5, CALHM1, CAP1, CAPN1, CAPN3, CAPNS1, CCAR2, CCN1, CCN2, CD2AP, CD34, CD40, CD46, CD74, CDC42, CDC42BPA, CDC42BPG, CDK5RAP2, CDKL1, CDKL5, CDS1, CELA1, CEP152, CFD, CHI3L1, CHL1, CHRNA5, CHRNB1, CHUK, CILK1, CITED2, CKB, CLCA4, CLEC3B, CLPX, CLU, CNOT6, CNOT6L, CNOT8, COL13A1, COL25A1, COL5A1, COQ2, CPS1, CRHBP, CRK, CRYL1, CSNK1A1, CSNK1E, CSNK1G3, CSTB, CTBS, CTH, CTNNB1, CTTNBP2, CUL2, CUL5, CYB5R4, DAB1, DAPK2, DARS2, DBN1, DDC, DDX5, DDX56, DHODH, DICER1, DLAT, DLD, DMBT1, DNASE1L3, DNM1L, DOK4, DPP10, DPP7, DPYD, DRC4, DTX1, DUSP1, DUSP19, DYRK2, DYSF, ECEL1, EDNRB, EGF, EGR2, ELL, ELMO1, ELP1, ENPP2, ENPP7, EOMES, EPHA5, EPHA7, EPHA8, EPS8, ERBB2, ERCC1, ERN1, ESPL1, ETFDH, ETNK1, ETNK2, EVI5, EVL, EXOSC1, EYA3, FABP7, FADD, FAT1, FBXW4, FBXW5, FCHO2, FES, FGF12, FGF17, FGF18, FGR, FLNA, FMNL1, FN3K, FST, G6PC3, GAD1, GAD2, GALE, GALNT3, GBA2, GCDH, GCHFR, GCLC, GCLM, GEM, GHR, GIT2, GJB2, GLMN, GLRA2, GLRB, GMDS, GNAI1, GNAI3, GNAL, GNB5, GNG12, GNL3, GNS, GPAA1, GPLD1, GPN2, GPNMB, GPX2, GRB7, GRHPR, GRIA1, GRIK5, GRIN3A, GRM7, GSK3B, GSR, GSS, GUCY1A1, GUF1, GUK1, GXYLT1, GXYLT2, GYS1, HDAC5, HEY2, HK1, HRC, HSF1, HSF2, HSPA4L, HSPB1, HTRA3, IDE, IMP4, IMPA1, IMPA2, INHBA, IPMK, IRAK2, ISL1, ITGAV, ITIH1, ITM2B, ITPK1, JAK2, JUN, KATNA1, KCNA1, KCNA4, KCNB2, KCNH7, KCNJ3, KCNJ6, KCNJ8, KCNK2, KCNN1, KCNT2, KIF3B, KLHL27, KLK7, KYAT1, KYAT3, KYNU, L2HGDH, LAMB1, LAMC2, LAT, LATS1, LATS2, LDB2, LDLR, LEF1, LIAS, LIPA, LIPE, LLGL1, LONP2, LPIN1, LPL, LRAT, LRP1, LRRK2, MAD2L2, MAN1C1, MAP1S, MAP2K2, MAP3K11, MAP3K6, MAP3K7, MAPK1, MAPK10, MAPK12, MAPK13, MAPK4, MAPK8IP2, MAPK9, MAPKAPK5, MAPT, MARCHF5, MARK2, MAS1, MBD4, MCM4, MCM7, MCOLN1, ME1, MED1, MGMT, MICU1, MINK1, MINPP1, MMD, MME, MMP15, MMS19, MOB1B, MSH2, MSN, MTF1, MTMR2, MTMR6, MTRR, MTTP, MTUS1, MUTYH, MVP, MYH10, MYO5B, MYSM1, N4BP2, NAALAD2, NAGK, NBEA, NCOA6, NDNF, NEU2, NFASC, NFKBIA, NHERF2, NIN, NME4, NOL9, NOS1, NOXA1, NPC1, NPR3, NPTN, NSD1, NT5M, NTS, NUAK2, NUCB1, NUCLEOLIN, OGDH, OGG1, OPA1, OS9, OTC, OTULIN, P2RY4, PANK1, PAPSS1, PASK, PCOLCE2, PCSK2, PDCD6, PDE10A, PDE1B, PDE3B, PDE4A, PDE4C, PDE4D, PDE6B, PDE7B, PDK1, PDK3, PDP2, PDXP, PEMT, PEPD, PEX1, PEX19, PEX7, PFKFB2, PFKFB3, PFKP, PGAP3, PHF12, PHGDH, PHPT1, PIAS2, PIGK, PIN1, PIP4K2B, PITPNB, PITPNM2, PKN2, PKP3, PLA2G3, PLA2G4C, PLA2G4E, PLA2G6, PLA2G7, PLA2R1, PLAA, PLAAT3, PLCB2, PLCB4, PLCD1, PLCE1, PLEKHA8, PLN, PLXNB1, PMP2, PNPLA8, PNPT1, POGLUT1, POLD2, POLR1A, PPARA, PPARD, PPIP5K1, PPM1A, PPM1B, PPM1K, PPP1R1A, PPP1R2, PPP1R3B, PPP1R8, PPP2R5A, PPP4C, PPP6R1, PRCP, PREX1, PRF1, PRIMA1, PRKAA1, PRKAA2, PRKAB1, PRKAB2, PRKACB, PRKAR2A, PRKCE, PRKCH, PRKCI, PRKDC, PRLR, PRMT3, PROC, PRODH, PSMD4, PSTK, PSTPIP1, PTK7, PTPN18, PTPRB, RAB10, RAB11FIP4, RAB13, RAB22A, RAB26, RAB4A, RAB9A, RAC3, RAD51C, RANBP1, RASA1, RBP4, RELA, RFK, RGS14, RHCG, RIMS1, RNF180, ROCK1, RPS6KA2, RPS6KB1, RPS6KB2, RRAGC, RSPO3, RUNX1, RYK, S100A4, S100A8, S100A9, SACM1L, SARDH, SBK1, SCN2B, SEC62, SENP1, SEPHS1, SEPTIN6, SERINC3, SERPINA1, SERPINA5, SERPINE1, SERPINF2, SH3BP2, SH3RF2, SH3YL1, SHANK1, SHANK2, SHMT1, SIAH2, SIT1, SKAP1, SLC10A1, SLC12A2, SLC12A3, SLC12A5, SLC13A5, SLC15A3, SLC16A7, SLC17A8, SLC19A1, SLC1A1, SLC1A7, SLC22A4, SLC22A5, SLC22A8, SLC25A12, SLC25A13, SLC25A16, SLC25A17, SLC25A21, SLC25A3, SLC25A4, SLC26A1, SLC26A4, SLC26A6, SLC27A2, SLC2A4, SLC30A6, SLC30A7, SLC32A1, SLC36A1, SLC38A4, SLC38A5, SLC38A7, SLC4A4, SLC5A1, SLC5A11, SLC5A5, SLC5A7, SLC6A12, SLC6A6, SLC6A9, SLC7A2, SLC7A8, SLC7A9, SLC9A2, SLCO1A2, SLCO1C1, SLCO2B1, SMC4, SNX1, SNX13, SNX16, SNX27, SNX8, SP100, SP4, SPAG16, SPNS2, SPOCK1, SPOCK2, SPPL3, SPRED1, SPTBN4, SQSTM1, SRC, SRR, STAT5B, STAT6, STIM2, STING1, STK38, STRN, STYXL1, SUCLA2, SUCLG1, SUDS3, SYK, SYNE1, SYT6, TAF10, TAF4, TAF7, TAMALIN, TAOK1, TAOK3, TASP1, TAX1BP1, TDG, TERT, TESC, THBS1, THBS3, THRB, TIMP1, TJP2, TLK1, TLK2, TNFAIP3, TNFRSF1B, TNIP1, TNIP2, TOP2A, TP53, TPCN2, TPK1, TPP2, TRIB2, TRIM24, TRPC1, TRPC3, TRPC4, TRPC5, TRPC6, TRPM7, TRPV3, TSC1, TSSK3, TTPA, TYK2, TYROBP, UBQLN1, UBR1, UBR2, UBXN7, UCHL1, UFC1, UFL1, UHMK1, USP13, USP14, USP25, USP33, USP37, USP4, USP46, USP47, USP8, VCPIP1, VIL1, VIM, VPS41, VPS4B, VSNL1, WEE1, WIPI2, WNK3, WNK4, XRCC5, XRCC6, XYLB, YOD1, ZAP70, ZC3HAV1

Column: acel0014-0352-sd3.xlsx-Metabolic_rate-Molecular_GO_functions_for_genes_whose_expression_variation_associates_with_metabolic_rate
Genes (268): AADAT, ABCA3, ABCD1, ABCD3, ABHD5, ABL2, ACOX1, ACP3, ADAP2, ADCY5, ADGRL1, ADK, ADORA1, ADORA2A, ADPRH, ADRA1A, ADRA1B, ADRA1D, AKAP12, ALB, ALKBH7, ANO3, AQP4, ARG2, ARHGEF2, ARPP19, ATP2A2, ATP5F1A, ATP6V0A4, AVPR1A, AXIN2, B2M, BBOX1, BCAT1, BCL10, CACNA1A, CACNA1D, CACNA2D2, CACNA2D3, CACNB3, CACNB4, CCAR2, CD163, CD2, CD36, CD74, CDR2, CELA1, CHRM2, CHRM3, CLEC3B, CLU, CNKSR2, CNR1, COL13A1, CRYL1, CTH, CTTNBP2, CYB5R4, CYP2E1, CYP4B1, DAB1, DAPK2, DLGAP2, DLGAP3, DLX5, DPYSL2, DRD1, DRD2, DSEL, DUSP19, DUSP2, EFNB3, EHD2, ELMO1, EPHA7, EPS8, ERBB2, ERBB3, EVI5, FABP2, FABP7, FADD, FADS2, FARP1, FGA, FGD3, FGR, FMNL1, FOXP1, FST, GABRA1, GABRA4, GAD1, GAD2, GATM, GBA2, GCDH, GCLC, GCLM, GJC3, GLRB, GMDS, GNAI1, GPAA1, GPR88, GRB7, GRIA1, GRIA2, GRIK5, GRM7, GYS1, HAP1, HMBS, HOMER2, HSF1, HSF2, HSPB1, HTR2C, IFNAR2, IL17RB, IPMK, ITM2B, ITPKC, JUN, KCNB1, KCNH7, KCNIP2, KCNJ3, KCNJ6, KCNK2, KCNQ1, KCNT2, KCTD17, KLHL17, KYAT1, KYAT3, LAMB1, LDB2, LDLR, LGALS1, LIPE, LONP2, LPAR3, LPL, LRP4, LRRN2, LTK, MAN1C1, MAPK9, MARCHF5, MAS1, MBD2, MBD4, MDH1, ME1, MGST1, MPP3, MSC, MSL2, MTF1, MVK, MYH10, NECTIN2, NEU2, NFE2L2, NGFR, NHERF2, NPC1, NTRK1, OCA2, OPA1, PARP1, PCBD1, PEX1, PFKP, PGR, PIEZO1, PIK3IP1, PLAA, PLCB2, PLCE1, PLEKHA8, PNPLA8, PPP1R37, PREX2, PRKAA2, PRKAB2, PRODH, PSMD4, PSTPIP1, PTGER1, PURB, QPRT, RAB11FIP4, RAB13, RAC2, RGS14, RPS5, RSPO2, SARDH, SCUBE1, SEPHS1, SERPINF2, SFR1, SGIP1, SH3BP2, SH3RF2, SHMT1, SIT1, SLC10A1, SLC12A2, SLC16A3, SLC16A5, SLC16A7, SLC19A1, SLC22A5, SLC22A8, SLC25A12, SLC25A19, SLC27A2, SLC29A3, SLC30A4, SLC32A1, SLC34A1, SLC5A1, SLC5A11, SLC6A6, SLC7A4, SLC7A9, SLCO3A1, SNX13, SNX16, SPPL3, SRC, SRPK1, SRR, SSTR4, STK38, STRN4, SUDS3, SYT10, SYT6, TAF7, TAX1BP1, TCEAL9, THBS1, TIMM44, TJP2, TLN1, TMEM38A, TNFRSF14, TNFRSF1B, TNIP1, TP53BP2, TPCN2, TRHR, TRIB2, TRIM9, TRIP10, TRPC5, TRPM7, UBE2A, UBR2, UNC13A, VIM, WIPF3, XPR1
